Gene lists read by software from the paper's tables and supplementary files (Rummagene). Names were converted to human gene symbols, whatever the organism studied; row order is not kept.

Genes (7): ALK, BRAF, BRCA2, EGFR, KEAP1, PDGFRA, PTEN
Column: CAM4-13-e7227.nxml-TABLE_1-Gene_name

Genes (422): ABCB1, ABCC6, ABL2, ACAD9, ACTG1, ACVR1, ACVR1B, ACVR2A, ADGRA2, AKT1, AKT3, ALK, ALOX12B, AMER1, ANKRD11, APC, AR, ARAF, ARID1A, ARID1B, ARID2, ARID4A, ARID5B, ASXL1, ASXL2, ATM, ATR, ATRX, AXIN1, AXIN2, B2M, BAP1, BARD1, BCL10, BCL11A, BCL11B, BCL2, BCOR, BCR, BLM, BMPR2, BRAF, BRAT1, BRCA1, BRCA2, BRD3, BRD4, BRIP1, BTK, CACNA1D, CACNA1E, CAD, CARD11, CASP8, CBL, CCN6, CCND1, CCNE1, CDK12, CDK4, CDK6, CDK8, CDKN2A, CDKN2C, CDX2, CEBPA, CHD2, CHD4, CHD8, CHEK2, CIC, CLDN18, COL1A1, CREBBP, CSF1R, CSF3R, CTCF, CTLA4, CTNNB1, CUL3, CXCR4, CYLD, CYP19A1, CYP1B1, CYP2B6, CYP2C9, CYP2D6, DDR2, DDX3X, DDX6, DICER1, DIS3, DNMT1, DNMT3A, DNMT3B, DPYD, DUSP4, DYNC2H1, E2F1, E2F2, E2F3, E2F4, E2F5, E2F7, E2F8, EED, EFTUD2, EGFR, EIF1AX, EP300, EPAS1, EPHA5, EPHB4, EPHX1, ERBB2, ERBB3, ERBB4, ERCC2, ERCC3, ERCC4, ERCC5, ERCC6, ERG, ESCO2, ETV1, ETV4, ETV5, EXT1, FAF1, FANCA, FANCB, FANCD2, FANCE, FANCF, FANCI, FANCL, FANCM, FAP, FAT1, FAT4, FBXW7, FGF10, FGF12, FGF14, FGF23, FGF3, FGFR1, FGFR2, FGFR3, FGFR4, FH, FITM2, FLCN, FLI1, FLT4, FN1, FOXA1, FOXL2, FOXP1, GATA1, GATA2, GATA6, GEN1, GNAQ, GNAS, GPAA1, GPC3, GRIN2A, GRM3, H1-2, H3-3B, H3-4, HGF, HLA-DQB1, HLA-DRB1, HNF1A, HOXB13, HSPG2, IDH1, IDH2, IFNGR1, IFNGR2, IGF1R, IKZF1, IL32, IL7R, INPP4A, INPPL1, INSR, IRS1, IRS2, IRS4, JAK1, JAK3, KAT6A, KAT6B, KDM3B, KDM5A, KDM5C, KDR, KEAP1, KEL, KIF5B, KIT, KLF4, KMT2A, KMT2B, KMT2C, KMT2D, KMT5A, KRAS, LIFR, LMO1, LRP1B, LRP5, LTK, MAF, MAFB, MAGI2, MALT1, MAP2K1, MAP2K2, MAP3K1, MAPK1, MAX, MCL1, MED12, MEN1, MERTK, MET, MITF, MKNK1, MLH3, MLLT3, MPL, MRE11, MSH2, MSH3, MSH6, MST1, MST1R, MTHFR, MTOR, MTR, MTRR, MYBL1, MYC, MYCN, MYD88, MYH11, MYH9, MYOD1, NBN, NCOA3, NEGR1, NF1, NFE2L2, NIPBL, NKX2-1, NONO, NOTCH1, NOTCH2, NOTCH3, NRAS, NRG1, NSD1, NSD3, NT5C2, NTRK1, NTRK2, NTRK3, NUP93, NUTM1, OTULIN, PAK3, PAK5, PALB2, PALLD, PAX3, PAX5, PDCD1, PDE11A, PDGFRA, PDGFRB, PDK1, PHOX2B, PIK3C2B, PIK3CA, PIK3CB, PIK3CD, PIK3CG, PIK3R1, PIK3R2, PMS1, PMS2, POLB, POLD1, POLE, POT1, PPARG, PPM1D, PREX2, PRKAR1A, PRKCA, PRKDC, PRKN, PRRX1, PRSS1, PTCH1, PTCH2, PTEN, PTPN11, PTPRD, PTPRS, PTPRT, RAD21, RAD50, RAD51, RAD51AP2, RAD51B, RAD51D, RAD52, RAD54B, RAD54L, RAF1, RANBP2, RARA, RASA1, RB1, RBM10, RECQL, RELN, RET, RHBDF2, RICTOR, RIT1, RNF43, ROS1, RRAGC, RSPO2, RSPO3, RTEL1, RUNX1T1, RUNX3, RXRA, SALL4, SAMHD1, SDC4, SDHAF2, SDHC, SEPTIN9, SESN1, SESN3, SETD1A, SETD1B, SETD2, SETD5, SH2B3, SHQ1, SLC34A2, SLX4, SMAD3, SMAD4, SMARCA1, SMARCA2, SMARCA4, SMARCB1, SMC1A, SMO, SOX10, SOX17, SOX2, SOX9, SPRED1, SPRTN, SPTA1, SRC, SRSF2, STAT5A, STAT5B, STIL, STK11, SUFU, SVIL, SYK, TAF1, TBL1XR1, TCF4, TERT, TET2, TGFBR1, TGIF1, TLL1, TMEM127, TNFRSF14, TNFRSF1A, TOP2A, TP53, TP53BP1, TP63, TRAF7, TRRAP, TSC1, TSC2, TSHR, TUBB3, U2AF1, UGT1A1, UMPS, USP9X, VEGFA, VHL, VPS13A, WEE1, WRN, WT1, WWTR1, XIAP, YAP1, ZEB1, ZFHX3, ZNF148
Column: CAM4-13-e7227-s001.xlsx-Table_S2-Unnamed_6; CAM4-13-e7227-s001.xlsx-Table_S2-Unnamed_15

Genes (100): ABCA13, ADAMTS12, ADCY2, ADGRB3, AHNAK2, ANK2, ANKRD36C, APC, APOB, ASXL3, CACNA1C, CDH10, CDH9, CHD6, CNTNAP2, COL11A1, COL22A1, CSMD1, CSMD2, CSMD3, CTNND2, DCHS2, DMD, DNAH10, DNAH11, DNAH3, DNAH5, DNAH9, DST, EGFR, EPPK1, ERICH3, EYS, FAM135B, FAT1, FAT3, FAT4, FBN2, FLG, FLG2, FSIP2, HMCN1, HYDIN, IGFN1, KCNA6, KMT2C, KRAS, LAMA2, LRP1B, LRP2, LRRC7, LRRK2, MUC12, MUC16, MUC17, MUC2, MUC4, MUC5B, MXRA5, MYH4, MYO7B, NAV3, NEB, NRXN1, OBSCN, OTOGL, OVCH1, PAPPA2, PARP4, PCDH11X, PCDH15, PCLO, PKHD1, PLXNA4, POTEE, PRDM9, PTPRD, RBM10, RELN, RIMS2, RYR1, RYR2, RYR3, SI, SPTA1, SVEP1, SYNE1, SYNE2, TENM2, TP53, TSHZ3, TTN, UBR4, UNC80, USH2A, VCAN, XIRP2, ZFHX4, ZNF536, ZNF804A
Column: CAM4-13-e7227-s001.xlsx-Table_S4-Table_S4_The_Top100_somatic_mutation_genes_of_EAS_cohort

Genes (99): AGO2, ALK, APC, AR, ARID1A, ARID1B, ARID2, ASXL1, ASXL2, ATM, ATR, AXIN1, BIRC3, BRAF, BRCA2, BRIP1, CARD11, CDK12, CDKN2A, CREBBP, CSF1R, CTNNB1, DDR2, DICER1, DIS3, DNMT3A, DOT1L, EGFR, EPHA3, EPHA5, EPHA7, EPHB1, ERBB2, ERBB4, ERCC5, FAT1, FBXW7, FGFR1, FLT1, FLT3, GLI1, GRIN2A, HGF, IGF1R, INHBA, INPP4B, INSR, IRS2, JAK2, KDM5C, KDR, KEAP1, KIT, KMT2C, KMT2D, KRAS, MED12, MET, MGA, MSH2, MSH6, MTOR, NCOR1, NEGR1, NF1, NKX2-1, NOTCH3, NOTCH4, NSD1, NTRK3, PAK5, PDGFRA, PGR, PIK3CA, PIK3CG, PIK3R1, POLE, PTCH1, PTEN, PTPN11, PTPRD, PTPRT, RB1, RBM10, RNF43, SETD2, SF3B1, SMAD4, SMARCA4, SPEN, STAG2, STK11, TERT, TET1, TGFBR1, TP53, TSC2, U2AF1, ZFHX3
Column: CAM4-13-e7227-s001.xlsx-Table_S6-Table_S6_The_Top100_somatic_mutation_genes_of_MSK-LUAD_cohort

Genes (72): ALK, ANKRD11, AR, ARID1A, ARID1B, ATM, AXIN2, BARD1, BLM, BMPR2, BRAF, BRCA2, BRIP1, CCN6, CDK8, CDKN2A, CREBBP, CTNNB1, DDX3X, DICER1, DYNC2H1, EGFR, EP300, ERBB2, ERCC2, ERCC3, ETV1, FANCF, FANCI, FBXW7, FH, FLI1, FOXP1, GRIN2A, HGF, KDR, KEAP1, KEL, KMT2B, KMT2C, KMT2D, KRAS, LRP1B, MCL1, MED12, MTOR, MYC, NONO, NOTCH1, NRG1, PAK3, PALB2, PDGFRA, PDGFRB, PIK3CA, POLD1, PTEN, PTPRT, RAD50, RB1, RBM10, RICTOR, SETD2, SMARCA2, SMARCA4, SOX9, SPTA1, SUFU, TAF1, TP53, WEE1, WRN
Column: CAM4-13-e7227-s001.xlsx-Table_S9-Table_S9_Significant_altered_genes_in_the_DPH_cohort

Genes (5): ALK, FGFR3, NRG1, RET, ROS1
Column: CAM4-13-e7227-s001.xlsx-Table_S10-Unnamed_2

Genes (20): CCND1, CCNE1, CD274, CDK4, CDK6, CDKN2A, CRKL, EGFR, FGF19, FGFR1, FGFR3, FGFR4, KRAS, MCL1, MDM2, MET, MYC, PIK3CA, RICTOR, VEGFA
Column: CAM4-13-e7227-s001.xlsx-Table_S11-Unnamed_2

Paper: PMC11106684
